Paper: PMC12184194
Gene lists read by software from the paper's tables and supplementary files (Rummagene). Names were converted to human gene symbols, whatever the organism studied; row order is not kept.

Column: SC-016-D5SC01098E-s001.pdf-30-Unnamed_11
Genes (6): FUT1, RPL23, RPL26, RPL29, RPL32, RPL35
